Gene lists read by software from the paper's tables and supplementary files (Rummagene). Names were converted to human gene symbols, whatever the organism studied; row order is not kept.

Genes (522): C3orf38 AZIN1 ARHGAP4 BUB1B B3GNT4 PTK2B ARMC6 CD8B APOBEC3G C19orf38 BCAP29 ARMC7 ATP2B1 AFTPH ATAD2 BCL2L11 ALDH2 BCL7C ARHGAP5 AXL AP5M1 BST1 BTBD19 BARD1 ARRDC3 BACH1 ARMC10 CEP152 CALCOCO2 ARHGAP26 RABGAP1 ARF4 CDKN2AIP ATP1B1 BST2 C4BPB BFSP1 BTBD6 ATRIP AXIN1 ALOX5AP BCL3 CCL2 ARSG AMPD3 ANXA5 BAZ2B ASPM ARNT ATG10 BCL10 CCL20 ATG16L1 ATP6V0A1 C1orf122 BCL7A ATP6V1H CARHSP1 ATF7IP2 APOO CNNM2 ARFGEF2 ARL13B CELSR2 AMFR CCL4 ARID5B ANKRD26 ASB7 ARMC8 ANKRD28 CALD1 ANGPT2 C1orf159 BFAR ANTXR2 ATF3 C9orf72 ATP8B2 ASCC3 ALS2CL ARID4B BBS2 ASB1 APLP2 BLMH BLVRB ARIH1 CCDC122 BTN3A2 AMACR CAMK1 PKD2L2 AMDHD2 BLK ANAPC15 CBX6 BOLA3 AGPAT4 ARHGEF28 ALCAM BBS9 ARPP19 APOBR BMP8B ATP5PF ATP2B4 CD69 C1D AQP9 BAD ATXN10 CBX2 RNF19A CAMK2N1 ATP9A ATP2A3 BIN1 ATXN2 BAIAP3 ATP10A ASH2L ARHGEF4 BRWD1 ATG16L2 ATL1 ARL6IP1 AP3M2 ARPC1B ATXN7 ASNS AP3S1 AURKA C5AR1 C6orf136 ARRDC2 AP4E1 ARV1 C1orf56 C1GALT1C1 ANGPTL6 BACH2 CBX7 CAMTA1 BIRC5 BTRC ATP9B BTBD3 ATP1A1 SSH2 B3GALT4 ARFIP1 BZW2 B3GALNT2 ATP6V0D1 ASF1B ATN1 ARID2 CHI3L2 C12orf42 C11orf24 BCDIN3D ALDOA CALU ASGR1 APBB1 ALKBH6 ARL14EP PHF6 ATG13 BAG3 ASRGL1 BTBD1 AREG ASPH ARRDC1 ARHGAP1 ASAH1 ARRB2 AP1S3 ATG14 ATXN7L1 ALG10B ALYREF ATPAF1 ANKRD44 POLD4 ATP5ME CTDSP2 ANKRD13A ARHGAP12 ASPSCR1 BCAR3 ARL1 AIMP2 C1orf54 AP1AR CDIPT ANKRD13D CARNMT1 ARHGAP19 ATP1B3 ARL5B DCAF11 BCLAF1 ATP6V1A ARHGAP9 BAZ1A ATXN1L ATP5MG AMN1 CD83 APEH ANXA2 ASPRV1 ARMCX2 BASP1 ASB6 C16orf86 PIGS AKIRIN2 APBB3 ARSK B4GALT3 AP2B1 ATG2A ATP2A2 AZIN2 BCL2 BYSL BATF C14orf119 BIRC2 CCDC97 AP3S2 ALDH9A1 BLM APOL2 BDP1 ARSB ARHGAP17 AMPD2 ATP6V0E1 ATP6V1B2 ALDOC CD302 PVR BAK1 ARHGEF6 ATP6V1F BCL11A ASIC3 ASF1A AKT3 ANKRD33B ARVCF ANKRD37 DNAH1 B3GALT6 BID CBFA2T2 ATP5IF1 BAG1 ARHGAP25 CCDC18 CDC42BPA APRT ATP6V1D AKAP8 AGPAT5 BANP AP1M1 BRD2 ATF4 DOCK5 ARHGEF18 APTX ATP6V0B ARFGEF1 ATPAF2 CFAP70 AIP ARPC5 AP2A2 ATP5F1B ATP5MC2 ASNSD1 ARMC5 AP2M1 ANAPC5 AP1B1 BRD1 BTF3 ARL8B BCL2L2 B4GALT1 APOL6 BAMBI ATP5MF BTG2 ANKRD54 BRD9 C12orf57 ATP5F1C HDIP1 ARL6 CCND2 CALHM2 ATE1 C2orf42 ATG101 ANKEF1 CA2 ATP6AP2 BEND3 BAG4 DCPH1 ASCL2 ATP13A3 PIGV ARHGAP35 ARPC1A ARMCX4 ANKRD10 ARID3B CELA1 ARPC3 AREL1 BCL7B ARHGEF11 ARHGAP21 CLIP3 APBB1IP CDK3 BET1 S100A8 AMMECR1L CASP4 ASCC2 BABAM2 ATXN7L3B BIRC3 B4GALT4 ASB13 ARHGDIA ATF6 BBOF1 ARHGAP31 CIB2 APP BCAT1 ARF1 BMP2K BCL2A1 C2CD3 CSRNP2 ARSA AVEN AKAP7 FSAF1 BICDL1 ATF2 BOLA1 ARL6IP5 ATP8A1 ARRDC4 CAPN10 AUTS2 ANKZF1 BICRA ANKRD39 BAX ARPC4 ARL4A CD55 BCL2L1 CACNA1C ARID1A ARL5A CASKIN2 ARF5 CC2D1A BTG1 CLEC4E C2CD2 ANXA11 ANKH ARID3A ARFGAP2 CCR1 ANO10 CCDC92 BCL6 ARFGAP3 ATG7 BCLAF3 ATP5PO ATP11A BCAP31 ATXN1 CA5B BANF1 BRWD3 ASCC1 ARMCX1 C12orf75 C5 BRIP1 ALG5 ARID5A CEP128 BDH1 ANKS3 ARL6IP6 ATP6V1C1 BIN2 ATP10D ALDH6A1 BUB1 ARAP2 ATOX1 ARL4C CCR2 C1R ATP8B4 ATP8A2 ATP13A1 PSMA2 ATAD1 AURKC BAG2 BCAS4 ARHGEF3 BTD ARAP3 ATP11C ASAH2 C19orf73 ATP6V0E2 ATP6V0C BCAS2 ATL2 BEX2 ASB9 CDK5R1 CAMSAP2 ATP7B CBL ATAD2B C19orf47 AKT2 ANXA6 BHLHE40 BEX3 ATG2B ARRB1 C6orf120 BRD4 PGCKA1 ARID4A AP2S1 ARHGAP30 C18orf54 BBS12 ANKLE1 ARHGDIB ATP8B1 CCDC107 CISD1 CCHCR1 CACNB3 BCAT2 ATP2C1 BCL2L14 ARF6 APMAP ARHGEF7 ARFRP1 ANPEP ATRAID ATMIN C9orf85 C3orf18 ATP5PB ARHGAP11A CLMB BRCA1 ASB8 ASH1L ANXA7 ARL2BP ANXA4 ARHGAP15 CANT1 ANP32A BTN2A1 ATP6V1G1 CCDC22 CFAP43 APPL2 CCL5 C14orf132 AKNA ARIH2 B4GALT5 ARMCX3 ATXN7L3 CCDC69 AP3B1 CERS4 APAF1 AURKB BTK ATP5MC3 ARL6IP4 ATP23 CAPG APOBEC2 BSCL2 COL6A3 ANKRD46 ATP7A
Column: BLOODA_ADV-2025-015894-mmc3.xlsx-Gene_Sets-Unnamed_12

Genes (553): BCL2L13 CA2 ARL4C ATP6V1C1 BCOR ATR CCDC17 APOLD1 BCLAF1 COL1A1 ATMIN CAV1 C9orf72 ATAD3A CPT1A CA11 ATF6 ARHGAP9 AUP1 ASB7 ATG2A BASP1 CANT1 ATXN7L3B BAG2 ASTE1 API5 BTG3 ANXA7 ARID3B ALDH1A1 ATP11C CCT2 ASB1 ACTN1 CAMSAP1 BAZ2B ARSG CCL4 AQR ARID1A AREG ARHGAP30 BCAR3 BABAM2 CD27 ANLN ANKRD13A ASF1B ATP6V0D1 BZW2 ARMC8 ARHGEF9 BAIAP2 C6orf62 AUTS2 ANXA1 ATXN7L3 CAMK2D CHD3 BLMH APOBEC3B ATG16L1 CACNB3 BRAT1 CCDC136 BNIPL AVEN AP4B1 AVIL CACNA1C ANK1 BMPR2 ASXL2 BCL7C ATP6V1B2 ATG2B CAD BUB1B DNAJB7 ASAH1 BCLAF3 ALDH3A2 ARHGEF10 ARFGAP3 APAF1 ASNSD1 CAPN7 BCAT2 AP3B1 CD14 B3GALT4 BCCIP C12orf76 CAPN10 CCNE1 ATP8B4 C11orf68 ARHGAP4 BCDIN3D BRI3 BANF1 BCL2L14 BRAF POP7 B4GALT1 BCL7B ARHGAP18 APOBEC2 BLOC1S4 BIRC3 AKNA ATP5MG CAMTA2 ATP8B3 ATL1 AP1S1 PRMT2IP CHD8 ARHGEF6 ATG12 ATF7IP ALG13 ATP1B3 BAIAP3 AUH AZIN1 CAND1 ASCC3 CCNG2 S100A9 AP3M1 ATP5MC3 BAG4 ANKRD37 AVL9 ANPEP BRD3 C19orf47 CALB1 CADM1 CTNNA1 C12orf43 ATP5F1E ASRGL1 ARHGEF12 ARRDC4 ASIC1 APOBEC3G BICRAL BORCS7 C1GALT1C1 CEP112 C14orf132 ATG101 BCKDHA CLDN7 ASAH2 ARL5B PUM2 B3GALNT2 ATP6V0A2 CASP8AP2 ARID2 C4orf36 CAPN2 B3GNT7 ARPC1A ARRDC3 FSAF1 C1orf216 BTN3A1 EYS BAX BIN2 BLM B3GALT6 ANKRD55 ANP32E CDC5L BIRC5 CDKL1 ARL8B ARID5B ARL6IP1 ANP32A CCDC71 BICDL1 DDR2 ASB8 ATP6V0E1 BACH1 BTF3 COMMD9 CACNA2D4 BPNT1 BCO2 ARIH1 ALG6 ARL6 PLA2G12A ATXN7 BMP1 CAPZB APEX1 BLZF1 BCL2L11 BCORL1 CFAP70 CCNH CAB39L ATG5 BTK ATM BORA CASD1 ATP7A BAG3 CCR1 CD1D BNIP1 BKGD CCR5 ASXL1 ATPAF2 ARL6IP4 CCDC181 BNIP2 ATG13 ASTN2 ATP10D ATXN1 ATAD5 APOBR C5orf34 BMPR1A CPED1 PEX39 C9orf78 ALKBH7 ANAPC5 CDH4 ARID5A ARHGAP17 ATIC ASF1A ATF7 CABP4 ARID1B BOP1 BTN2A1 ATF3 BBS2 PLB1 APPL2 CHODL AP2S1 ALMS1 B2M BAZ1B DR1 APLP2 ATP9A ATP8A1 RMP24 BTBD19 AZIN2 BOLA3 BLK CPNE5 ATP5F1B CD36 ANAPC7 AP4S1 ASB2 BPTF ARPP19 BCL2L15 C2orf92 ARG2 ARF6 BRWD1 ARRB2 ARHGEF1 CDC45 ATAT1 ARFRP1 AHNAK ATP2B4 BTF3L4 RBM41 ARPC1B ASGR2 CAPG ALG8 ATP5F1A CGN BEND5 BST2 APEH ARL1 ASIC3 CCND3 BACE1 ARPC3 CACUL1 CD38 BEX4 ATP11A C16orf54 BCR ASH1L ASL BCS1L ARHGAP15 CD247 ANXA5 ARF3 ANXA6 ARL6IP6 CANX AURKB BBOF1 ATG3 BTG2 ARL3 CCDC146 CAMK2N1 B4GALT5 QTGAL ASCC1 CD79A ARF1 BCAS1 CENPE ASCL2 ARHGAP5 BACH2 B3GNT2 C16orf86 PYGL ATXN1L ARSA ARL4A APPL1 ANXA4 CCL5 CYFIP2 BTN3A3 ARHGEF19 CEP295 C6orf89 ARHGEF28 ARHGAP45 AURKA C3orf52 ATP6V0B ARPC5 CCND2 BHLHE40 ANKZF1 BCKDK CAT ARHGDIB ATP13A3 ARHGAP33 BCL11B ARV1 C21orf91 ALKBH5 CASP4 ASPM ARSK BFSP1 CCDC122 AP1AR BID ATP7B ARMCX1 CBL CARD6 ATXN7L1 ATP6V1G2 C11orf24 ASAP1 ARMC10 BSDC1 CASP10 ARHGAP25 C12orf60 AMN1 CBFA2T2 BCL2 ATN1 BRIP1 BDH1 CEP170B ANKH C11orf21 ATP5ME ATOX1 ARHGAP32 ATP10A ATF6B ASPRV1 ATRX ARMCX2 ATP2A2 PSMA6 CA13 ALG12 ANXA11 BAK1 ATAD1 ALDH9A1 CASP1 B3GNT8 ARMC1 AQP9 CACNA1A ARFIP1 C11orf71 ARMC7 AVPI1 APP ATG9A AOAH CCDC184 C1orf115 APOL3 APMAP ARSB BAD ARL13B BRD3OS ANO6 ATF7IP2 CD302 BRCA1 CCR7 CIB2 BICRA ALS2 BCL10 PIAS1 BTG1 BATF AP3S1 BCL3 ARRB1 C1RL ATL2 BTN2A2 CNKSR2 CDH20 ATP2A3 C19orf12 BUB3 ASB13 CD3D ATP6V1D AZI2 AQP3 BCL2A1 BLVRB ALCAM BAMBI ATP5MC2 ARHGAP1 CACNB2 ARHGAP27 ALG10B AP3D1 ATG16L2 ARL4D BUB1 APC BTBD7 ATG14 AP1G1 ARL14EP ANXA9 CALHM6 CCNA2 BIN1 DRC2 BMP2K ARL8A ARHGAP21 BBX ARFIP2 PKN3 CIART CACNA1I CAPN3 CD274 BLVRA APBA3 ANKRD49 BRF1 ATPAF1 B3GNT5 ATP6AP1 ARL6IP5 BSPRY AKR7A2 ARHGEF7 ATRAID ARHGEF39 C19orf53 ATP6V1F BBS9 CAMLG ATP13A2 B9D2 BAHD1 ARHGAP11A ATAD2B AMZ2 CASP8 ATP5F1D C1orf198 ASNS ARHGAP31 ARFGAP1 ARAP1 ARL5A C14orf119 APBB3 BTBD8 ATF1 ASPH BTLA BLOC1S1 BCAT1 ATP5PF BAG6 ATP2B1 CCDC171 ASCC2 BCL6 CFAP53 ATP1B1 CCDC57 BYSL AGK CD180 ATP5MC1 BCKDHB C1orf54 AMBRA1 RRM1 CRLF3
Column: BLOODA_ADV-2025-015894-mmc3.xlsx-Gene_Sets-Unnamed_13

Genes (558): ATP5MC1 BAP1 BRSK1 BSCL2 CA13 BCAR3 CARNS1 AKAP19 ASB6 C15orf40 CBR1 ARPC5L CACYBP AP1AR CALR BARD1 ATP1B1 CCDC69 BACH2 DORIP1 CD84 BRK1 CEP170B PYHIN1 ATP5PB BTN2A1 CLDND2 ASPH ARHGEF19 CAMKK2 BTLA B3GALT6 ATF7 CARF BST2 BCAS2 CATSPERT BCKDHA ARL6 C19orf73 ATP6V1C2 APBA2 AP3S2 BICRAL ATP1A1 CACFD1 ARFIP1 ATF1 ATP13A2 ATP5IF1 ASAH2B CACUL1 CALCB CANX CCNY CASP4 BCORL1 BTN3A3 APMAP ATP5MC2 SAMD3 AURKA ARHGAP1 B3GAT3 DDX1 BET1 AMPD2 BCCIP ARNT BANF1 CCND2 AMZ1 BACE1 CASP8 CCNH ATP5MG ARL15 ANKRD33B ARHGAP31 C1orf216 ATP8B2 ARID1A CES4A BIN2 CD40 ATP7A B3GNT5 EIF2A ASL ATP1B2 C3orf38 BOP1 ARHGEF1 CD72 CXCR2 CXXC5 CD7 BMP1 ARL6IP4 ARHGAP30 ATP23 ATP6V0E1 BIN1 ATP2A1 C1QBP ATXN7L3B CAPRIN2 CTNS C1orf50 CC2D1A COA4 BST1 ATG101 BTG1 ARID5B BCL7A APPL1 CDC14B CALHM6 B4GALT4 CELF2 BRD9 BRAP ATG14 ARHGDIB ARMCX2 CTNNBL1 CCNDBP1 CCL4 CD300A DDR2 APP C1GALT1 C6orf89 CCR2 CCR7 BRWD1 CLEC7A CDK2 ARHGEF11 CACNB2 ATIC BAG1 PPP1R13L BTG3 ARF6 ARMC8 C9orf85 C1orf54 CD82 ARG2 CCDC22 BCAT2 AZIN1 CD83 ASB2 BCL9 ATF6B ARHGAP45 BUB1 B4GALT5 ARSK AMIGO2 BEX3 ATG9A BDH1 AXL ATP11C ATG4B REM2 APBB3 C12orf75 ATL1 ARHGAP21 ARID3A ARHGEF5 ATAD2B APOBR B3GLCT ATP5F1D BCOR BAG5 C14orf132 ANXA1 AMIGO1 CASC3 ARPC3 ATP2A2 CASD1 CMPK2 CLMB APIP ARSA CAPG ATP5F1C C1orf115 BRIX1 ARPP19 AUTS2 ARPC1A CALM3 ARAP1 ATP8B4 ARHGAP5 ATG7 C17orf100 CAV1 BRWD3 BCL2A1 C1orf56 CD14 BRCA2 ASPHD2 BACH1 CASP1 B3GNT4 ATF5 C3orf62 CCL2 ASAH1 ATP5F1E AXIN1 CASP9 BTN2A2 BZW2 BAZ1B BET1L BAG6 AIP BAX C5orf24 ARID5A BMP2K BPGM CCDC57 ARCN1 ATF7IP C11orf21 BTBD3 ATL3 CBX2 CAPN1 ATP1B3 B4GALT1 CARMIL3 CA6 BRICD5 ARSB BCL2L15 ASF1B ARMCX5 ARL4C ASAP1 CAPN3 AP5B1 APEX1 ARHGAP32 BICD2 BCAT1 B3GNT9 PSMG2 BCKDK ALYREF BIRC3 AP2A1 GEM ASB8 ASB13 ARHGAP19 BMPR2 ATP1A3 BSDC1 CAPNS1 BAK1 CCNL1 CAD RUSC1 ARFIP2 BRI3BP CD47 BLOC1S1 ARMCX6 CCDC81 ARHGAP18 B3GALT4 ATXN1 KBTBD11 BLVRB BUB1B ATP6V1B2 CENPA CASP3 ARFGAP3 AVL9 CD244 ATP11A BFAR CAMKK1 C10orf143 ATP5PO ATF6 BIN3 C14orf119 B3GNT2 CNP CAMK2G BNIP2 ARHGEF3 ARHGAP11A ATP2B1 ARHGAP9 ATXN7L3 DPH2 CAND2 ATF7IP2 ATP6V0E2 PIK3C2A CD69 AP2S1 C1orf52 BCL2L2 CLIP1 CEP44 CDKL3 APOBEC2 BRF2 BCL2 BAG4 C1orf21 CCDC30 BANP BCAS4 CAPS2 BLZF1 ANXA4 ARMC7 CERS2 ANKRD55 C5 CASP2 BAZ2B BOLA3 BAHD1 ATRN C1orf122 ASRGL1 ATP6V0C ATP8B1 BATF ASF1A BEND3 ATG9B AQP3 CHRM3 ATP6V0B AMPD3 ARPC4 BCR CAND1 BTG2 CAPRIN1 ANAPC7 B4GALT3 ATRX C12orf57 BBOF1 ATP11B MTNAP1 CDC20 CAPN2 APOL6 AUNIP ATAT1 BSPRY ATP8A1 BAG3 ATP6V0A2 CAMK2D BCL10 ATN1 ANKRD52 CDCA5 ASXL1 BMPR1A ARRB1 BTN3A2 CAAP1 BEX1 CACNA1F ATXN1L CCDC51 BBX ATF3 CBX6 ANKRD50 BEX4 ATAD3A ARMCX3 BCAP29 ATXN10 BLMH C2CD3 CASK ANAPC1 CCNF CCDC121 BRAF C9orf78 AURKB CARM1 ATAD1 CEBPZ CD96 BAMBI C21orf58 CALU C19orf25 BLM BLK COXFA4L3 ALG11 CCDC12 DPPA4 ARID3B BTBD19 CDS2 ARHGEF4 BAD ARMCX1 PLB1 C8orf76 ATG4A CHAF1B BNIP1 ARMC5 BCL6 ANXA6 ARFRP1 ATL2 PRMT2IP BABAM1 CBX1 CCNC CHPF BRD8 API5 C10orf88 ANXA2 CSGALNACT2 ATG5 BEND4 APBA3 ARHGEF39 LRTM3 ATP6V0A1 BRIP1 CCNL2 APOBEC3G PLCB1 ATG10 CACNB3 ATP6AP2 ASMTL C1orf35 ASXL2 C7orf25 BAIAP3 CD80 AZI2 CFAP53 BBS4 ARL5B CASP7 AP2B1 CIB1 ATP6V1A CCNA2 C3orf52 B2M BMF CDR2 ATP10D BCL11A ARHGAP26 ATP2A3 CAPN5 C19orf53 CBLN3 BCL3 CD33 BCL2L1 BCAP31 BASP1 BHLHE40 AP3M2 ATP6V1H C1S CCNE2 BORCS7 ARHGAP4 ATOX1 CD68 AQR COQ7 CAST BCL2L11 C8orf33 BLVRA CCDC14 CRISPLD2 C16orf54 CCR6 AXIN2 CADM1 ASGR2 ATAD2 BBIP1 BIRC5 C16orf86 ATM ATXN2L ATP5ME ATP5F1A ASNS BBS5 CCDC163 BCL2L12 ARHGAP25 ARL6IP6 ATG2B ATXN7L1 ANXA7 EFEMP2 ASCC1 BRCA1 CCDC191 ANPEP PLCB2 BBS12 BPNT1 ARRDC3 CACNA1H ATXN2 BPHL BTK BKGD BCL9L BID BCKDHB AVEN ARL5A ALKBH4 ARFGAP2 ASNSD1 ARHGAP44 BCL7C BTBD9 ANKMY2
Column: BLOODA_ADV-2025-015894-mmc3.xlsx-Gene_Sets-Unnamed_14

Genes (551): CBX2 ARL2 BHLHE40 DGCR8 BLOC1S6 C1orf56 CCNT1 CD1C CCDC117 CATSPERB CALR CDKN1A CD93 ANKRD54 CCDC146 BCL7A ARHGDIB AP3B1 BTG2 BARD1 AP1M1 BUD31 CD163 BST1 ARPC5L B3GAT3 BOD1L1 CEPT1 BAZ1A ARL2BP BMS1 ASGR1 ATRX BCKDHB ARPC5 ASF1B ATP5F1B CCDC86 CCT3 C6orf136 AZIN2 ARHGAP45 CD52 B4GALT3 HDIP1 ATP6V1A B2M ATP10A ARMC7 BTBD8 BRD7 C12orf76 ATP6V1B2 CD27 BBS1 ARID4A BKGD C17orf58 CBX3 ARHGAP44 CAMLG CACNB1 ATXN7L3 BRI3 BAIAP3 ATP6AP1 ATXN7L3B CBR3 ARFGAP3 C2orf92 ARID4B CD79A BCL2L12 BIRC2 ARID3B BIN1 CTSF CLASRP ARRDC4 CCDC102A CCND2 AP3D1 ATP6V0D1 CAMSAP2 BMPR2 RAB2B ATXN1L BANP GPM6B BAMBI CCDC28B API5 BET1 CA2 ASAH1 BRD8 BANF1 BLVRB BRWD1 ARHGAP18 ANXA4 ATP5MG BAZ2B AKAP19 CACNA2D4 CARMIL2 CANX DDIT4 CCT2 ATP8B4 DVL1 ATP13A3 ATXN1 ATP5F1E C5orf15 BEX3 ANKRD28 BEND5 ANXA1 C19orf53 CAMK2N1 ATP6AP2 C1orf52 CPNE8 ATP2B4 APP CFP BBS4 BCKDHA CAPG ALG14 ATF3 CENPE CCHCR1 C19orf47 CFAP43 BORCS7 ANXA6 AREG ASXL1 BBOF1 CARM1 CCNL2 BCAP29 C3orf62 DNAJB2 PLCB2 C1S BTBD2 ATP8A1 ARAP3 ARIH1 BTAF1 BRCA2 ARPC2 CCDC120 BABAM1 CLNK B4GALT5 BTLA ASB3 AURKA CCDC122 CHD3 CDC123 BRIP1 ANP32E PSRC1 CMTM8 B3GNT2 ARID2 EPB41L3 PKIA CCDC77 C21orf91 BCL3 CALHM6 BCL2L14 BUD23 BCL2L1 BSG ARID5B AQP9 AURKAIP1 AUP1 C1orf50 BTBD7 CCL28 ARRDC1 C1orf174 PLD2 CAPNS1 BNIP2 CRACR2A BRCA1 ATP23 PRMT2IP CAT CCND3 ANAPC4 CXCL2 BICDL1 CASP7 CHORDC1 CHODL CYP2E1 CEBPB BLMH B3GALT4 CYFIP1 BEND4 CAB39 ATXN2 BCL2L13 CBL ARF1 ARF6 CCL3 ATPAF2 AQP3 CHAF1B ARPC1A ASAP1 CDCA5 CLIC3 CCRL2 C5orf34 CCDC137 BCAS3 BNIP3L CDC20 B4GALT1 CDIPT BAG5 ASB1 ATP5MC2 BAZ1B ARHGAP17 BEND3 BRAP BCAR3 CBFA2T2 B3GALNT2 BCAT1 ASNSD1 REPIN1 B3GALNT1 B4GALT4 ATP8A2 ATP8B2 BIRC5 CD244 AUTS2 ASB2 CARF CCDC106 CBX7 ANO8 S1PR2 CDK10 CCDC17 BID BOLA1 BICRAL ATL2 C1orf35 BTN3A3 BCAP31 CASP1 BTN3A1 CEACAM21 AZI2 C19orf12 CA13 ARPC1B C12orf43 BPHL DNAJC24 CCT6A AXIN1 ATP6V1H ASTE1 ARF5 ARHGAP21 BUB3 ARSB BASP1 CDC14A CD109 CHAC2 BBS2 AMPH CLN8 BRAF ATG16L1 ANAPC15 CACNB2 ATL1 CHN2 ATF2 BCL2L11 ARHGEF5 ARMCX4 BACH2 ATG4D CBX4 CBX5 CACNA1H CCDC57 BTBD3 ATG2A BIVM ATG3 ASGR2 ATP5F1A BDH1 BRWD3 BBS5 C1QBP ARMC6 BST2 ASCC1 ATP2B1 ATP6V0E1 CCDC141 ARFGAP2 ASAH2 ARRDC3 ATP6V1F ATG9A CD302 CASP9 BCOR BCL11B ATP1B1 CCT6B PLCE1 C1orf115 ARHGAP9 EIF5 ARRB1 APPL2 CCDC22 BBS9 ATAD2 BAG4 CDKN3 ALS2CL BCL10 BAIAP2 DCPH1 CXXC5 ARL3 ASNS ARMCX6 CCDC43 CCNG2 C12orf57 SAMD4A CC2D1B BCL9L CCM2 AVPI1 PPP2CA BACH1 BEST1 MTNAP1 C9orf40 CCNA2 ATP5IF1 DRAM1 BLM BCL9 ASL ARL4C B3GLCT ATP5ME ATIC ATG4A C1orf162 BNIP1 BAG3 CACUL1 B3GNT7 C12orf75 BTG1 ATP11C BSDC1 BABAM2 ARHGEF2 ARHGEF7 ASF1A APEH CA5B CCR9 ATXN10 ARHGEF18 BTF3L4 CD38 BBX ATG10 APOBEC3B BRIX1 BAG2 LTAP1 CEP44 BLOC1S5 CASP3 DCUN1D4 BNIPL CD55 CACNB3 TSLIG2 CABYR CHLSN CDKN2D BCL6 BPNT1 CDADC1 C1GALT1C1 BYSL B4GALT7 ARHGEF4 C6orf120 CD80 CLMB COL6A3 CASP4 CADM1 BBIP1 BCL2A1 BBS10 ATP6V0A2 C14orf93 BCL2 CBX1 ARHGEF1 BCL2L2 ATXN7 ARHGEF3 CSAD CD74 C17orf100 ATP10D CD83 ATP9A CCNF C11orf58 C3orf52 CD81 BEX1 BMPR1A CAMKK2 CA11 CFL2 PEX39 ANAPC7 CNN3 ATAD3A ATF6 BPGM CAPZA2 CASP10 CNTLN ATP6V0C C9orf72 C1orf216 AVL9 CASS4 AXIN2 ATP6V0E2 BCAS1 CCR7 BMP2K BUB1 CAD ARHGEF11 BET1L CCNL1 CAP1 CMKLR1 C9orf78 CAMSAP1 BTK CD101 CCL20 C3orf38 CAPN12 ATG4B C21orf58 CAMK1 CAPRIN1 ATP5PD ARV1 ATP6V1E1 CAMK1D C10orf88 VMA22 CCNB1IP1 CAPZB BAX BORA BAHD1 BZW2 ASPM CBX6 ARHGEF40 ATP6V1C1 C5orf63 CHRNB1 AUH CCT5 CD14 ASIC1 BATF ARMCX2 ANKRD44 CAND1 ATP2A3 BZW1 BCCIP ATP1B3 BRI3BP CARD14 ARL6IP4 ATF7IP AURKB C19orf73 ARHGAP25 C11orf21 BDP1 CHST10 ASTN2 ATP5MC3 CLU CNTF ATOX1 CARD6 ATP6V1D ATP5F1D CERKL BTRC CASK ATM AMD1 BIN2 ATP6V0A1 BSPRY CIDEB CATSPERE CCDC59
Column: BLOODA_ADV-2025-015894-mmc3.xlsx-Gene_Sets-Unnamed_15

Genes (568): C5 AUH C3orf18 BANP BYSL CCR4 BAG4 BLZF1 CGN CCDC141 CCDC34 AURKA SAMSN1 CKS2 CAD CBX2 ARL6IP6 CCNI BRIP1 BSPRY CDCA2 BIRC3 CCT8 ATMIN COL6A1 ATP10D B4GALT1 C1R ATP6V0D1 CCDC86 BRWD3 CASP4 PLA2G12A BATF BRIX1 CBX7 BAX BLCAP CKB CHP1 ARID3B CCDC51 CHLSN CYP2U1 PIK3IP1 BSCL2 BAG1 ATP6AP2 CD274 BRAP B3GALNT2 BRAF ARL6 AP2B1 PTPN18 ATRAID ATG14 CCDC138 ASF1A B3GNT2 CHCHD4 C11orf21 ATIC BIRC5 CDK8 CAMSAP1 CARNS1 BMPR2 CALCB CES1 ARID5B CACNA1I BZW2 PLEKHG1 CCT6A ATP8B4 CRTAM CAND1 CEBPD CMTR2 BAIAP2 CETN2 AP3S1 ATR ATF6 BFAR CLPTM1 ASNS CCNB1 CAMK4 DLG5 BNIP3L BBS4 BID ASPRV1 CCR8 BCL2L1 CCDC127 BCL9 CLCF1 ATP8A1 DDAH2 ARPC1A C4orf46 ANKRD54 C12orf57 CBR3 ASNSD1 CLEC7A C1QTNF3 ASB2 CCDC125 ATP2A3 ARHGEF10 PLEKHA8 C1orf216 BTG2 C8orf33 CATSPERB ARMCX2 BMI1 CACNA1A CLHC1 ARHGEF1 ATP1B3 BCL7A COQ7 BRD1 BICDL1 CARF BTAF1 C1S BAG3 CPEB3 ASB6 BLOC1S1 ATG10 C1orf52 CBL CCR6 ATP6V1D ATP6V1G1 ATP5F1A AP1G2 CD82 ATP5PF ASAH1 B3GNT5 BTBD7 CASS4 BUB1B BOLA1 CCRL2 BMPR1A CAV1 CDCA4 CALHM6 BRCA1 ASAP1 BIRC2 ATXN7L3 ATP1A3 CYB5R5 BAK1 C1orf159 C14orf93 BKGD BASP1 ATP6V0B ASB13 BTBD19 CD3D BCL7C BACH1 ARL6IP5 CCNA2 BANF1 DLK2 CCR5 CCL3 BNIP2 CDK2 ATXN1 BLMH CA2 CXADR BSG BCAP31 CBLB BCL10 ATM C1orf122 CCSAP ANKRD33B ARL5A B3GNT8 CCDC180 C16orf54 CLDN12 ASXL2 C1QBP BEX2 BDH1 ARHGEF3 ARMC1 CBLN3 BRI3 C5orf34 ARID4A BRMS1 C6orf120 BTBD1 BCL2L14 B3GAT1 BNIP1 BIN3 DUSP28 PRMT2IP C8orf58 ASGR2 CASK CBX5 COL5A2 BORCS6 C12orf75 CASP7 ASB3 ATF6B CCDC28B BBS12 AP4B1 CCDC102B BICRA CAAP1 C18orf32 AP2M1 BTK CYSLTR1 RAB35 FERRY3 BTN2A2 CCNG2 CD163 BIN2 C1orf54 ATP5IF1 AVPI1 CD1C ANKRD50 ATP2C1 ARNT ARL4A C11orf65 PGCKA1 BCL6 CAMK1D ATP5MF BCL9L ARMCX5 CERS4 CD27 CD40LG COX6C BLK ANXA6 CHMP6 ATP5ME BAG2 BMF AZI2 PEX39 BCAT2 CASP1 ATP5MG ATXN7L1 C11orf71 BCL11A ARL14EP BMP1 CAPN15 APMAP ATF1 BCL2L11 CCR7 CASP6 CC2D2A ARPC1B BAD ATF2 ARHGAP31 C5orf22 ATG3 CCNE1 ANP32A C2CD2 BOD1L1 BHLHE40 CD69 ARRDC3 APLP2 CBY1 CCNL2 BCL2 BCLAF3 ANKZF1 ATF5 AP3M1 C3orf52 C8orf82 BTBD9 DDHD1 ATAT1 ATP6V0E1 BCAS3 CCNL1 CCDC59 BTBD3 CD2 BCL7B CMKLR1 C1orf115 C21orf91 ATG2A DNAL4 ATP5MC1 CUL9 CCR2 ARSB CD79B ANKRD52 BLOC1S2 BUB3 BTLA B4GALT5 BST1 CRTC1 ATF7IP2 CCDC102A BMS1 PLD1 CALU ATP1B1 CD72 ANKRD13A CD8A C10orf95 BRD3 CD58 BBIP1 ARFIP2 CAPRIN1 BEX3 BCL2L15 ARL2BP ATP9A BLVRB CCS CCDC77 CENPU C19orf12 DNASE1 BBC3 ARL4C ARHGAP4 CCND2 C6orf136 C19orf53 APBB1IP CDC42 CDC16 BCL3 CACYBP ATP1A1 BOP1 ATP2B4 BCAP29 ATG101 CCR1 BTG3 ATG9A CAPN3 CASP9 BST2 CDKL1 CD200 APOLD1 CSF1R CEP55 SCAMP1 C6orf89 ARHGAP45 BUB1 ATP6AP1 CD226 BRD9 BICD2 CNDP2 BTN2A1 BACH2 C20orf96 CCL20 BCAT1 CA5B C14orf119 BIN1 CAMK2D BBOF1 CC2D1A ATP7B CASP3 C1orf74 ARL2 CCT5 BAZ1A BAIAP3 BCL11B CCDC137 CD55 CAPZB BABAM2 APEX1 ARHGAP27 ARAP3 CAP1 CDC6 CCDC47 ARPC2 C3AR1 C1GALT1 CISD1 ARL8B C17orf58 ATP11B ASPM CCDC9B COXFA4L3 CENPC ATXN10 C9orf78 CCL2 ASCC1 ARMCX1 C1orf56 ATP6V0A2 ERBIN ATP8B3 ATG12 BRPF1 CASTOR1 DCAF4 ATF3 CCDC107 ATP5F1E C1orf50 BTF3 BLM C1orf21 AVL9 CRLF3 CD28 ATXN2L BEND3 C22orf39 C19orf44 CDC26 C1D ATP6V1C1 CCT4 C15orf40 ARHGEF6 C11orf58 BLVRA CACNA1C ARHGDIB AURKB ARPC5L ARHGAP35 BET1 C2orf69 CCNB2 CDADC1 BNIPL BPGM ARHGEF18 BAMBI BCL2L2 CMTM6 RIT1 APOBEC3C CENPE CRYBG1 ATP5PO CD4 BEND5 CCT3 CD48 CARM1 EOMES EYS DNAJC19 CCR9 BAZ2B CCDC50 BBS10 CCNB1IP1 BACE1 BRF1 BTG1 CFAP184 CCDC43 BUD23 CD244 CDC37L1 ATP6V1E1 ARPC4 BAZ2A ATP6V1A AREL1 ARHGAP30 C11orf24 CCDC124 CDCA8 CNBD2 CAMK2G CAMKK2 ATP6V1B2 C19orf25 CCND1 CALR BCDIN3D CCL4 DEMA1 AVIL CCDC90B C12orf76 ATP11C BTBD18 DNAJC10 CARD6 CAPN2 BCL2A1 AUTS2 CABP4 BRD3OS CCDC18 ARF3 ATP13A3 CDC42EP2 AXIN1 CLEC11A BBS2 BORA CCDC14 C2CD3 BEX4 ATP11A CCNK PPP2R5A ATPAF2 CALHM2 ATP9B ATP2B1 BARD1 CAPG AUP1 CAB39 GPR22 CAND2
Column: BLOODA_ADV-2025-015894-mmc3.xlsx-Gene_Sets-Unnamed_16

Genes (573): BIRC3 DSC1 CACNA1H CDKN1A BMPR2 CCT3 ATP11A CXCR6 CCNL1 C11orf68 BACH2 CD320 COL6A3 PLEKHJ1 CEP57L1 AP5M1 BPTF B3GNT5 BCL2L2 CD46 BTN3A1 BLOC1S3 CCDC25 C1orf54 CCNI ATP5MF BARD1 BRMS1 CD300A CD2BP2 DZANK1 CDK13 SCO1 B2M ATP6V0B C1orf174 ARRDC5 DUSP4 COX14 ATG16L2 APPL2 ARHGAP1 BIN1 ATG12 CLPTM1 CCT5 ARIH2 CLPP CC2D1B BEX1 BHLHE40 CAPN2 CENPA ASNSD1 ATP8A1 CDS2 CACNA1A CHAF1B ARSA CD86 ATXN7L3B ATP5MC2 CES1 ATP6V1B2 XTBD1 CENPM BMP2K BLVRA CAMK1 CAPNS1 CD247 ARL6 CEP128 CENPF CAND1 CASP1 CAMKMT CDCA8 BLM C1orf52 CCDC66 CASC3 CDC20 CCL4 BTG2 CCDC28B BACE1 PRMT2IP CCDC28A CCDC107 ARHGAP35 BRD4 ARID3A FAM171A1 C8orf82 CCDC152 MTNAP1 ARV1 CBLB BAZ1A BET1L RAB8B CCDC51 CCDC181 CCDC81 CARD11 ATP6V1E1 BAX PLCB3 BID ATP6V0A2 CDK20 BAG1 ERO1B C15orf40 BTN3A2 ATP5F1B ATRN ATP2B4 CD244 RANBP9 ATP10D CDC14A BST2 C1GALT1 BNIP3 CA1 CCDC12 CCDC18 BCL7C CAPN5 ARPP19 CCDC93 B3GNT9 CNST CD53 CCDC88C BCL7B CD200R1 CLDN15 ATXN7 CD109 ARL6IP5 BRD2 CALCOCO2 CCSER2 CAB39 CCDC34 SAP30BP BDH2 CCNB1IP1 C8orf88 PVR C5orf22 BAK1 BAG5 C12orf75 CCDC77 CAMTA1 ATP8B2 ARL4C CD3G BBS12 BCAT1 CD80 CCDC171 BORA CD226 CNIH2 C10orf95 BKGD CPT1A BSDC1 AXL CAMKK2 CCNT1 CCDC40 CCDC38 ATP1B1 AUP1 AVL9 CD96 C14orf119 CASK SAMTOR CD40LG ATP2B1 CD83 C3orf18 CD248 C2CD2 CAP1 COG8 BLOC1S6 C9orf40 BRI3 DDX51 BYSL CEP164 C1GALT1C1 CAMLG CDON BUB3 C4orf36 CLSTN3 CD274 ATP6V0E1 CAMK2N1 ANKS3 C6orf62 CEP55 BEX4 BEND4 ATAD2B C2CD3 CABP4 CNEP1R1 CCDC88A BICRAL CACUL1 CLPX AVEN BTBD9 BTF3 CAPRIN2 DCAKD ARID3B ASF1B BNIP1 CCNB2 CCDC6 BCL11A PPP1R14B ATAD2 BRD3 CBR1 AURKA C1QTNF3 CA2 ATP6AP2 CETN2 BCLAF1 DDIT4 APEX1 ATMIN BCL7A CARD9 BRPF3 BCL2 BTRC CEP83 APOL6 CLDN1 CLCN5 CACYBP BTBD8 ATP1A1 C9orf85 ATP8B4 DYNC2LI1 ANKS6 CBX4 BAG3 BCL9L C1D CTDP1 CD81 ATF1 BCL2L14 CD74 ASB15 CLEC10A CALHM6 CAPZB CASS4 COXFA4L3 ARMCX4 CADM1 CD38 VMA22 BLOC1S4 AP1G2 CCL5 MISO1 DORIP1 ASTN2 C3AR1 BOD1L1 CCDC146 CD6 BRD9 CDC73 BNIP3L CHPT1 CH25H BAZ2B BCS1L C19orf44 ARPC5 CPNE7 C8orf33 CCR6 DOK2 CCR9 BLOC1S1 CBX2 AZI2 CCT6A ARHGEF2 CDA BRIP1 CCR10 CD2AP APOBEC3B BSCL2 CCND1 BCL3 ATP5PF CCP110 BOD1 B3GAT3 BTG1 BRIX1 CALR CAD CMPK2 DNTTIP1 BAZ2A CCND2 B3GLCT CCDC157 BRK1 CLCF1 CEBPB BTBD19 DDX18 BUB1 CERCAM CASP7 BCAP29 C18orf32 ATAD3A CABLES2 COG5 CCDC90B CALM3 BCL6 C19orf47 ARPC3 COX7C BMS1 BBIP1 CCNA2 CCR5 CHMP4B COPZ2 CBX7 BTBD10 CAMKK1 BRI3BP CAMK2G CHST7 CARD19 ATF6 ARID4A BRMS1L ATP9A BBS2 CCSAP C1QBP ATP6V1H CAPG ATP6V1G1 C17orf100 PGCKA1 B3GNT8 BCKDHA C19orf12 CCNE2 ATP6V0C CAMSAP2 ATP8B1 C2CD5 C19orf53 CD8A BCKDK C5orf24 CALM1 CLEC12A C16orf46 C17orf58 AZIN2 CAMSAP1 CHD8 BRCA2 CAPN3 ASMTL CD69 CCDC22 BEX3 PMFBP1 BIN2 BFSP1 CASP3 B4GALT1 BTAF1 ANXA5 PLEKHM3 ATP6V1E2 C15orf61 CD52 CAMK1D FAM149A DSCC1 ARL2BP CDK5RAP3 BOP1 CCDC125 ARHGAP9 CRYL1 CCDC124 C2orf42 COPRS ATG5 ATP6V1F ARMCX2 CCT2 BABAM2 ASGR2 BCLAF3 ATP8A2 BTLA CFH ARHGAP5 ARHGAP18 BIRC2 BIRC5 AP3M2 ASB8 DCP1B C16orf54 CD101 ARHGAP45 PPP4R2 BLK CD36 ATOX1 BMP1 C1orf21 CAPZA1 CAPN7 CD163 BCOR AVIL CD28 CACFD1 DCLRE1C CARM1 CCS BUB1B CAST ATP5ME BCL2L11 ARF4 CAPRIN1 BBS9 BDH1 CEBPD CACNA2D2 BRCA1 GRAMD1C BMP8B BMI1 C1orf50 CCR7 DDX23 E4F1 ATP6V1C1 CCRL2 ATP5F1A BCAS1 BCL10 CDKN1C BCAR3 ARRB1 COL5A2 C8orf58 BCL11B BCKDHB CCND3 CCNY ATP5IF1 CCDC71L BEST1 C6orf89 ATP5PB BIN3 ARHGEF3 ARL6IP1 ANO8 CCNF BICDL1 BATF BLVRB B3GALT4 CMC2 BMPR1A BEND5 CCDC82 C8orf76 CNBD2 ARID1B QTGAL CBFA2T2 CCDC141 BRF2 ATP5MC3 BTBD3 CCDC86 CHPF AURKB ATP11B C9orf72 ATP2A3 ARMC7 CXCL8 CACNB3 BCL2L13 BTG3 AZIN1 C1R ATP6AP1 ARFIP2 CASP6 B4GALT3 ATXN10 ASPH C6orf52 BCAP31 CHTF18 ARL5A CASP9 APOBEC3G DBP EPOR CCPG1 CD33 BLMH BPHL CACHD1 CARD14 CCT6B BCO2 ASPM BRF1 C21orf91 CALU ARHGAP26 CA5B ATG4B BET1 BCR CCHCR1 BRAF LRTM3 ASXL1 BCL2A1 CC2D2A ATG9B CCNYL1 RNF141 C5orf34 CXCR4
Column: BLOODA_ADV-2025-015894-mmc3.xlsx-Gene_Sets-Unnamed_17

Genes (592): BCKDK BTRC CLPTM1L CAMK1D CKB CFAP184 CMIP C11orf68 CHRNB1 BBS1 CAPZB CA2 ARMCX4 BTBD1 ARV1 CRYL1 BLOC1S6 C1orf216 CCR7 CCT6B ARMC1 CSF3R C6orf89 CALD1 CDK13 CCNB1 CCDC88C BLMH CCDC28B CDK5R1 CUBN COQ8B BATF ATP2A2 BRK1 AQP11 CARMIL1 BOLA3 CCHCR1 ATP6V1C1 AVPI1 BTBD2 BRD8 BLK CEP41 CCDC6 CAPG CHLSN BCL9L CALR CACNA2D4 BNIP3L ASAH2 ARAP1 CABP4 CARS2 C9orf43 CFAP20 CD247 C2CD3 CCDC124 CPEB1 PLIN4 C6orf120 ATP7A ATP5F1C ATP6V1D ATP5ME CDK5RAP3 CTU1 CAPN5 CEP83 CCAR1 AXIN2 COMTD1 ASCC3 ASTN2 CAMTA2 CD8B CNOT6 CAMK1 BCL7C CALCOCO1 ATP10A CASP8AP2 ATG2A BRCA1 CRCP ATP13A2 BTBD19 BANF1 ATP6V1G1 IL22 CDKAL1 C8orf33 BTAF1 CAB39 CCDC112 BEND3 FITM1 BZW2 CD83 CD3E C1orf54 C12orf75 BID BCL2A1 CBR1 RANGRF BRIP1 CDK8 DDIT4 BRD7 C8orf88 BAD CCDC97 BRD3 CREB3L4 CYP24A1 CDC20 CBX4 C3AR1 CALCRL DDX31 ATPAF2 CFAP157 ATP6V0B CFAP45 BLCAP CD160 CCDC51 AVEN BIRC6 BCL6 CLU B3GLCT CD300LB BIRC3 BCDIN3D BNIP3 BCR CIZ1 BBS9 CAMLG CCDC14 BUB3 C14orf119 ARHGEF6 B4GALT5 ATP6V0E1 BLZF1 ATXN1 CCT5 DDX5 BTG3 BMPR2 CLIC5 CASK CCT3 CA13 C12orf57 CAD CAPN15 CD6 BRIX1 ARHGEF2 CCND1 C17orf75 BORA CCDC59 ARL6IP5 BLVRB BCL2L15 CACNA1C CCDC47 CAMK2D ATP9A ARHGAP1 C17orf100 CHIC1 BIN2 CCS DDX19A ASIC1 CAST BTG2 CNKSR2 CLEC4E CCNG2 CAVIN2 PRDM1 C5orf22 FBXO43 C3orf62 DYNC1H1 BCL2L11 CDKN2C CAND1 CD274 CD109 CLDN15 PRMT2IP BCKDHB BRAF ARMCX3 CASTOR1 CCR2 CFAP44 COG1 C1QL3 BKGD CCDC86 BTN3A1 BCORL1 BAZ2B ARHGEF19 C4orf46 BLVRA CASP2 BMP2K CHCHD10 ATP8B4 BTBD6 BRPF1 CENPB ASXL2 CD3D C1orf174 CCNG1 EFNA1 CCNJ CA1 CCNL1 CD79A ATRX CARHSP1 CD93 DESI1 CBLB ATP6V1H BMF BTN2A1 BRD1 CALHM6 BCL2L12 CDK4 ATP5F1E CCDC88A SAMTOR CD320 BTD AKAP19 BACH1 CFD RANBP9 DENND4A CLCN7 C2CD2L BRI3 BTLA CD164 PYHIN1 ASAP1 CCZ1 ASPSCR1 CBR4 ASH1L AXIN1 CARD6 BRI3BP ASF1B CCDC82 CCL5 BCOR ARF5 CCT4 ATP10D C5orf15 CLEC7A EIF2B4 CD302 CCDC127 CDC14B BCL11A CENPE CD99 C11orf21 CNTNAP1 CD36 BCL7A ATP5PF CSNK2A2 C7orf57 CCDC126 C7orf25 BPNT1 BTG1 CDC73 CRYBG1 CEBPG CCDC120 CENPL ARID5A CCDC50 C14orf93 RPAIN CCDC93 CEACAM21 ASB13 CADM1 ATP11C CD72 BUB1B ARHGAP17 CCR8 BCAT2 C9orf85 CD200 BIVM BIN1 COLGALT1 AURKA BCL9 NOP53 COX16 BICRAL ATXN7 CCND2 CAPRIN2 BDP1 CEBPD CAMTA1 CARD9 CLMB CLDN1 AQP3 CHD9 CANX C6orf136 CHSY1 CASP4 CLCN5 CAPN7 C3orf18 CCT6A CCNE1 BAX ARL4D BPHL CCDC85C ARLN CCNF CAT CCDC69 BSG CTRC CYTIP CCR9 BEX3 CDC25B CBFB CD96 CEP170 ATXN2L CAMK4 C12orf76 CELA1 C2orf42 CDADC1 CD52 CCL4 CD5 CENPV BDH1 BTK ATF4 BCL2L2 AVIL C2orf68 CFH BBS2 CD180 SDK1 CHKA ATL2 DEMA1 CCNB2 DGCR6L CTSK ARHGAP5 CD38 BORCS5 C11orf24 CD28 CFL1 CACNB3 CENPP MTNAP1 CBX7 CCNA2 C1GALT1 BEND4 ARRB2 APP CBX5 CHAF1A CCL20 CD69 CHST2 BRWD1 EFTUD2 BACH2 CCR1 BOLA1 FAM184A CCR6 CCDC34 CASZ1 CRYBG2 TSLIG2 CCDC146 BUB1 CA6 C16orf54 CCZ1B ATP1A3 BLM BET1 CACNA1I ATP6V0A2 CELSR2 AUP1 CD248 CD300C CEP68 CHMP5 BORCS8 ARL4A C1orf122 C19orf53 QTGAL CALU BUD31 CCDC92 BCAT1 FOS BAIAP3 ATP6V0D1 BCL11B ATP8A1 ATP2B4 CCT2 CHAC2 ATXN3 FCHO2 PLCE1 BORCS6 CALCB CARD11 CLEC16A B3GNT2 C1QBP C17orf58 SARS2 B3GALT4 C21orf58 C18orf54 CHPF2 AZI2 CASP8 ATP6V0C CCDC25 CD27 BABAM1 ATL1 CBX6 AP1M1 BCAS4 CRB3 CERS6 CDCA4 CH25H CALM1 ATP5PB ATP8B3 ANKS6 CCRL2 C19orf38 ARID4A CD40 CD99L2 BEX1 CAMSAP1 APOBR COMMD7 BRCC3 CAPNS1 CALB1 B3GALNT2 ATP6V1A PNMA3 CDK2 COX14 C19orf12 COX8A BTBD7 CASS4 ASF1A B9D2 CCT8 DEPDC1 CKAP2 CNNM2 ATF6 DYNLL2 CCPG1 BAG3 BBS7 BNIPL ATP6V0A1 BNIP1 ARPC1B BIN3 CD53 CCDC91 ATP13A3 PEX39 EIF4EBP1 CHST15 XTBD1 CASP3 C12orf43 COXFA4L3 C21orf91 ATG3 CD300LF CHFR BLOC1S1 BBX BMI1 CD4 CABIN1 CFP CCDC77 CDC42EP2 ATRAID BCKDHA CHN2 C1S CD55 C5 CAMSAP2 DNMBP ARHGAP35 CCDC28A BPGM BAG6 ATP5IF1 CD7 BRMS1 BCL10 CD2 CAMK2G C5orf34 BST2 AURKB BTN3A3 BEND5 CD1C BICD1 CD163 BSCL2 CASP7 CDKN1A ARL4C CDKL5 BRSK2 CASP10 CYLD ATP6V0E2 BCL3 CAPZA1 CCT7 CD63 CD40LG BCL7B BTF3 CATSPER2 CCNC C1orf21 CAPN2 CASP1
Column: BLOODA_ADV-2025-015894-mmc3.xlsx-Gene_Sets-Unnamed_18

Paper: PMC12305223 (part 2 of 27)
